Paper: PMC13726560 (part 1 of 2)
Gene lists read by software from the paper's tables and supplementary files (Rummagene). Names were converted to human gene symbols, whatever the organism studied; row order is not kept.

Column: jciinsight-11-203119-s239.xlsx-Sup_Table_13_Donor_A_Pre_LN_TCR-Unnamed_5; jciinsight-11-203119-s239.xlsx-Sup_Table14_Donor_A_post_LN_TCR-Unnamed_5; jciinsight-11-203119-s239.xlsx-Sup_Table_16_Donor_B_post_LN_TC-Unnamed_5; jciinsight-11-203119-s239.xlsx-Sup_Table_18_Donor_C_Post_LN_TC-Unnamed_5; jciinsight-11-203119-s239.xlsx-Sup_Table_20_Donor_D_Post_LN_TC-Unnamed_5
Genes (7): IGK, TRG, IGL, TRD, TRB, IGH, TRA

Column: jciinsight-11-203119-s239.xlsx-Sup_Table15_Donor_B__pre_LN_TCR-Unnamed_5; jciinsight-11-203119-s239.xlsx-Sup_Table_17_Donor_C_pre_LN_TCR-Unnamed_5; jciinsight-11-203119-s239.xlsx-Sup_Table_19_Donor_D_pre_LN_TCR-Unnamed_5; jciinsight-11-203119-s239.xlsx-Sup_Table_21_Donor_E_Pre_LN_TCR-Unnamed_5
Genes (6): TRB, IGH, IGL, TRG, TRA, TRD

Column: jciinsight-11-203119-s239.xlsx-Sup_Table_22_Donor_E_Post_LN_TC-Unnamed_5
Genes (5): TRD, TRB, TRA, IGH, TRG

Column: jciinsight-11-203119-s239.xlsx-SupTable23_DEG_upregGAD_Blvctrl-Supplemental_Table_23
Genes (163): SNRPD3, IFITM3, PDCL, RPL15, RPS16, TPT1, RPLP2, NACA, HLA-DRA, ASNSD1, RAN, RPL5, LGALS7B, MT-ND1, EEF1A1, MT-ATP8, PLAUR, DYNLL1, RPL4, S100A8, DDIT4, FAM174C, MT-ATP6, HLA-DMA, TLE5, LGALS2, RPL3, RPS14, PLAAT4, FTH1, NIBAN1, CIRBP, CIAO2B, SEPTIN9, GSTP1, EIF1, KRT1, MICOS13, RPL7A, RBIS, TYROBP, SEPTIN1, MT-ND4L, PFDN5, MT2A, MT-CO2, RAMAC, FCER1A, CTSW, RPL21, SEPTIN6, B2M, CXCL8, NKG7, RPL27A, RPL10, SAMD9, RPS15, RPLP1, SUB1, RPS4X, SEPTIN11, SLC66A3, ECHS1, CALML5, RPS5, RPL11, MT-CO3, GET3, RO60, PRXL2C, S100A2, MT-CYB, CD74, RPL30, EIF3E, RPS23, PTMA, RPS3, MICOS10, MT-ND5, VMP1, RPL12, HLA-DQB1, MT-CO1, GPRIN3, HLA-DPA1, XCL1, RPSA, DMKN, RPL14, HLA-DQA1, PPDPF, EIF2S3, RPS8, RPS11, RESF1, RBM3, FCER1G, AREG, IL1B, LYZ, XCL2, TRAM1, RPS3A, RPL28, C2orf69, RPL19, RPS13, STIM2, RPS7, RPL13, RPL7, RPS12, SOX4, SLC25A37, RPL9, RPL23A, RPLP0, PYROXD1, TOMM7, SAR1B, RPL24, CST3, RPL22, RPL13A, PCBP2, EIF1AX, RPL18A, RPS24, S100A14, CIAO2A, RPS6, RPL35A, RPL18, HLA-DRB1, GZMA, SEPTIN7, HLA-DRB5, SRGN, RPL10A, GZMH, KRTDAP, HBB, RPL32, PTP4A1, CERT1, S100A9, HLA-DQA2, UQCRHL, FTL, SERF2, KRT14, GZMK, MT-ND4, TMSB4X, LST1, H3-3B, UBA52, CNOT6L, SRP14, UQCRB, CREM

Column: jciinsight-11-203119-s239.xlsx-Sup_Table_24_DEG_bl_v_preLN-Supplemental_Table_24
Genes (1456): CD99, NHLRC3, LIMA1, TUBB2A, RAN, DEK, ARFGEF1, IL18R1, NUDT8, BUD13, PTPRC, INSIG1, XCL1, ISG15, SNRPB, SOD3, FAM162A, CAPG, TNFRSF4, TXN, INHBA, SKAP1, RBPJ, TGIF1, ATXN1, SIK3, CEP15, ZNF714, STAT4, SEMA3C, PXDC1, MAPK8IP3, CYRIB, EDEM1, BTG1, CYTH3, SMS, CCNH, RBM25, DCTN3, ROMO1, SAR1B, KIF21A, KIDINS220, WIPF2, VPS26A, FAM177A1, PSMD5, TTN, ZC3H12C, UBE2D3, PTPN1, NDUFB2, ZDHHC18, TGFB1, NDUFA5, BIK, SLC25A37, STK38L, FASTKD2, HEBP2, SREBF2, LMO4, SGTB, SNRNP27, NCOR1, CCP110, TP53INP2, SANBR, ACSL1, COPA, PRPF40A, VMP1, PDS5A, RYBP, ADAM12, MPST, CCL19, FBXO4, JMY, CSRNP2, PHACTR2, NDUFV2, NAPG, CD63, FAM221A, TNFRSF9, COPS5, CD1C, MRPS24, IL1RAP, GOLIM4, PDCL3, BLOC1S2, PAK1, KHNYN, DNAJB9, ZNF282, POLR2K, TSEN15, NAMPT, SYNE2, PERP, IDE, FLNA, VTI1A, NABP1, CD101, GOLGB1, PDXDC1, CNOT6L, LST1, TAGLN2, GPHRB, PGM2L1, MTPAP, PTCD3, MAP3K14, CCAR1, PUS7L, CYTIP, CALCRL, SELENOI, CD83, NUP50, TMEM134, IDS, EDN3, MZT2A, VPS13C, CYB5R4, LPXN, PDIA6, GZMK, HLA-DQB1, ERMARD, SNU13, PAM, DSP, ARID5B, HMGCR, RNF135, ETFDH, OSTF1, HBB, DPYSL2, LIMS1, BTG2, TBC1D25, PTMS, MIB1, STAM, IL22, PCNX1, IQGAP1, FBXO32, USP36, SPTY2D1, EEIG2, LSM8, TMOD3, NAA30, ZFAND6, LGALS1, LPCAT2, GCHFR, RALB, ATRX, CLOCK, SLBP, LSM2, MCF2L2, CALML5, TMSB4X, MCU, RAPGEF2, SEPTIN10, IQGAP2, RGS2, PACSIN2, PDCL, PARK7, ATP1B3, TRAF1, HDAC9, MCFD2, DCTN2, PIK3R4, PBX4, ERCC5, EED, NUDT21, NECAP1, POLB, KIF5B, RAD21, ENO1, SH3BGRL3, STAT3, BROX, ZNF682, VDAC1, ZNF250, TMT1A, FAM13B, TSPO, MAP3K5, SLC15A4, TFPT, OXSR1, ATP5MG, ZBTB32, NFAT5, RRBP1, SQSTM1, AMD1, NUSAP1, SLC39A8, UBE2I, DPP8, COL14A1, SOCS1, MOB1B, NR4A3, GPBP1, MMD, CXCL8, RAB38, FABP5, POLR2I, SRSF9, S100A8, SUCO, ATF5, CLASP2, SDAD1, DDB2, BBLN, RDX, UST, H2BC15, SDCBP, NUP58, DYNC1LI2, CD58, PLEKHB2, STK4, CELF1, CCDC107, LMBR1, DNAJC15, ILK, DYNLT1, TMEM50A, VPS4B, NEK1, ZNG1A, DDX23, RFFL, DNLZ, BAZ1A, SDC4, ATP5PB, FURIN, SLC9A9, FLVCR2, DGKH, TYMP, BCL2L11, DDX52, PHTF1, SMC5, CALM1, BRMS1L, CEMIP2, HIVEP1, GINS2, ANKRD13D, IKZF3, ASMTL, SPG7, RPTOR, CSGALNACT1, YWHAH, PRDX1, COMMD2, RSL24D1, RECQL, ACER3, G3BP2, SSH1, CEP95, AREG, PPP2R2B, GBP5, FEM1A, TCEA1, RAC1, ACP6, CKS2, CREBRF, TBC1D4, CCNG2, IL1R1, SH3GLB1, TTC21B, ATG2A, PDE4A, TRIP10, MYO1E, SC5D, CHD1, LRRC57, KLRB1, TPD52, PYROXD1, SUPV3L1, B3GALT4, ECPAS, KRT23, PFKFB3, YBX1, FZD6, SWAP70, SLU7, KIT, SLC41A2, APOBEC3G, CCL4, TSPOAP1, PDCD4, SRSF7, PKM, FILIP1L, LDLR, LDLRAD4, EGLN3, MARCHF7, RPS6KA3, TIGIT, GGNBP2, SUMO1, ZFYVE28, IDI1, NBL1, ISCA1, SARAF, TOMM5, ANXA5, TNRC18, CERT1, RNMT, FANCM, FAS, CLSPN, LDHA, CCNK, SEC61B, TLE3, LCP1, STARD4, MDFIC, FUBP3, CLIP1, S100A11, MAP1LC3A, TAX1BP1, SPPL2A, S100A16, CCR4, HELLS, SEC22C, RAB27A, UBXN7, SUB1, NFIL3, DNAJC3, IL2RA, KLK11, MCM5, MIOS, PTPN11, NCR3, IL7R, MTMR6, SLC2A3, UBE3B, ATP6V1D, PDCD1, SGMS1, KLHL7, NPIPB5, SS18L2, PAK2, B2M, TMF1, INPP5F, YWHAQ, LTC4S, BLTP2, KIF13B, VPS37B, SPRY2, DUSP5, HES4, COTL1, ABHD5, ILF3, CLEC16A, UBE2B, RHOU, USP13, ACTN4, IL26, IL15RA, PCGF5, LPCAT3, PTPN13, SLC25A26, CYP2R1, NFKB2, PRKDC, NIBAN1, CEP43, DESI2, NNT, MFSD6, BLM, CHD2, RALGDS, NLRP3, ALOX5AP, MAST4, TIPARP, GEM, ELL2, RAB5A, NDUFB7, HLA-DPA1, CRY1, LAYN, FCER1A, TXNDC17, H3-3A, ZNF331, TADA2A, PGAM1, CEBPG, PPM1G, DNAJB6, PRXL2C, PAFAH1B2, PLP2, TSPAN2, PLS3, GPX4, NME2, ARHGDIA, GHITM, CARD19, IL32, PER3, PLEKHA5, MICB, SLC16A3, MAMLD1, FTH1, ID1, CD74, MTHFD2, LYST, DUSP4, YPEL2, ATP2B4, PIKFYVE, OXCT1, GGH, GTF2B, RHEB, TIGAR, MSC, SIRT2, CNOT1, AP1S1, PARD6A, ITPR1, GADD45G, RBX1, UBE2A, BBS7, CLEC7A, SUPT6H, SACS, ETF1, PSMD11, ABCC1, PGK1, CCL3L1, PHF20L1, RICTOR, TRAT1, SLC38A2, STRAP, ANP32E, ANXA1, CD302, SLC25A3, MIF, PIK3C2A, ISOC1, SLC35B1, EMD, FRZB, MAF, AK3, PID1, PNPLA8, MYO9A, ANKRD36, PIGB, AKAP13, POGLUT1, UBL3, GNL2, ANXA2, SUPT16H, DAPK2, SRSF2, PTRHD1, SYTL3, FER, ZNF749, MASTL, GLIPR2, QTMAN, SMIM12, MAN1A2, PPP2CB, ASB3, TOB1, AVPI1, PKIA, SFXN3, UBXN2A, RNF213, CCT6A, RASGRP1, CD44, MPZL3, RBM47, PDLIM5, NR4A2, HLA-DRA, SREK1, SIAH1, SLC25A51, CTSC, ERP44, BMPR2, HMGB3, SFT2D2, RHOC, GGCX, MTMR9, WASHC4, CAPZA1, ATF3, H2AC17, EMB, SH2D1A, TOPBP1, ZFHX3, SLC39A6, ZEB2, TBC1D19, NEK6, ELOB, UFL1, AHNAK, BRI3, HERC1, VDR, ARFGAP3, C1S, C12orf75, MICAL2, UQCRFS1, DENND4A, POLE3, ARID2, E2F4, TREM1, SLFN11, PMVK, ALCAM, CORO2A, SUSD6, NDUFA1, RANBP1, STX11, SF3B3, AHI1, RBM3, GPR35, ATP6V1H, ABHD18, HIGD2A, KRT6A, LGALS3, CPPED1, PDPK1, MAP3K8, CLASP1, SSR3, FOXP3, SRGN, RSPRY1, MAPK9, IVNS1ABP, DOP1B, BZW1, DUSP23, BRD1, MED28, CD82, REL, GATC, GLIPR1, RTKN2, SLA, UBR7, CXorf38, HYCC2, PROSER1, BPNT2, PWP1, BAG4, GOLGA8B, CDADC1, TCAF2, KRT86, SLC1A4, SNX24, NSD2, ZC2HC1A, ACOX3, MPC1, MRPL41, CDKN2A, IFRD1, PARVB, BACH1, MCOLN2, RIC1, KLHL20, BLTP3B, TCP11L1, BATF, SERPINA1, NINJ2, PLCXD2, UBR1, TAF15, TFG, DMKN, EFHD2, PLD1, CCNT1, ATP6V1G1, GALC, PPIB, PTTG1, PDS5B, YARS1, COXFA4L3, RPL12, COX17, GAB2, USP1, GPN3, TIMP1, FAM91A1, TENT2, GABARAP, PSMB3, PHTF2, PSMD14, OLR1, ARPP19, GPAT3, SLC2A8, BAP1, ZNF684, STK17B, JMJD1C, DYNC1H1, FBXW7, PPP2R5C, SUCLA2, MCL1, TAF10, AKAP17A, NUP153, BIN3, GLS, SAT1, PDE4D, IAH1, USP12, SNRPB2, CEP192, DNAJB11, NUS1, NOL8, GAS2L3, RAB8B, GPR65, SOCS3, POLR2A, NAPA, AFG3L2, H2AZ1, CANX, SKP1, ZNF25, ANKRD36B, ADSS2, UBE2K, WSB2, CCDC138, ANKRD37, YY1, SUPT5H, DDHD2, RPA3, PTBP3, RASSF2, CPM, DRAP1, SEC24D, FANCI, PGAP1, BMP2K, PHF19, ETS1, ITPK1, JAK2, CTLA4, SEPSECS, SS18, NOD2, USP47, AP1S2, ATG7, TFRC, INTS10, ATP11A, CLIC1, TTC33, ZG16B, GCH1, ST18, ATAD5, MEF2C, ATF6, S100A14, TNFSF10, METTL21A, SNX10, ANO6, YEATS4, PLPP5, AFAP1, SLC9A8, HNRNPLL, NTRK2, PPP3CA, MYO1D, PLEKHG2, CCL5, GLUL, TPI1, ERN1, DENND3, PRNP, NRM, CHCHD2, SPON2, TMX3, SEC14L1, CKAP5, PPP1R12A, HPGD, VRK2, TYRP1, SHPRH, RTCA, NAB1, PPDPF, ANKFY1, ADAM19, PAPOLA, CAST, GZMB, NCF4, NDUFS5, AK2, ATP9B, GSTP1, TMEM43, MIS18BP1, SMARCA2, GNA13, SPG21, STX2, FAAH2, AGL, ICOS, SNX9, ARL3, FNDC3A, ENY2, RWDD4, PTMA, SLC35E1, SPATS2L, DSTN, TET2, ANKRD36C, RHBDF2, ZCCHC2, SRSF4, RNF19A, CIRBP, TPM4, NCAPD3, OGA, NFATC2, NDRG1, EHD4, S100A2, SPAG9, SEPTIN11, SFXN1, SH2D2A, CDH1, ZBTB49, FYN, LXN, SMARCC1, CSTB, RBM10, FNBP1, IRX3, RGS9, NR3C1, NEO1, PPP1R3B, TCAIM, CALML3, FIBP, GADD45A, DLG1, NFE2L2, MAP3K2, TCF25, CALM2, GPI, PRPF4, TSR1, COX16, SEC11C, AUTS2, RXRA, SERPINB4, GFPT1, MLANA, SLC6A6, HGSNAT, BICD2, ARPC2, BCAP29, WDR12, CCR5, CHRAC1, PLAUR, NUTF2, ITK, GPR137B, MTMR3, SMC6, NKG7, DNAJC10, UBAC1, H3-3B, HPRT1, UGP2, RGS1, NAP1L1, PIK3R1, EIF1AX, TBK1, LATS2, CAVIN3, PHLDA1, NAALADL1, MICAL3, DDIT4, IL20, TNFSF9, GSN, COX7B, PDE4B, LAD1, COX5B, CORO1C, IFI16, UBR5, FBXO34, TMSB10, GPR132, COX7A2, BIRC5, DYNLL1, C5AR1, SH3TC1, PIK3CG, NEK7, CCDC167, C1orf174, RAB13, MCM6, FRMD4B, PLEKHA2, PHLPP2, WDR26, HLA-DMA, ATP2B1, MDM2, NIPA2, CRYAB, MB21D2, BPTF, MYL5, MT-ATP8, POP4, JAZF1, BHLHE40, SLC7A5, CSTA, GRAMD1B, REEP5, LILRA4, RABIF, MYL6, CDKN1A, LPP, RHBDD2, ZNF639, GNG5, CHD9, HLA-DQB2, TOP2A, LTN1, BCL2, TAB3, NDUFAF6, ZFP36, BLTP1, TBC1D23, CDC37L1, CLU, RUNX3, ARHGDIB, CBLL1, HAGH, IL10RB, CHORDC1, CEP112, FHIP2A, SLC25A32, RAB11A, SELENOK, SLC25A44, IFNGR1, LAG3, GNB4, METRNL, CRIPT, KLHL9, CAPNS1, RBM27, CCR6, FXYD5, TMEM184B, ITGB1, SLC5A3, CYBA, PHAF1, DYNC2I2, RPS6KA5, NOM1, SPRR4, TBCB, RGS16, BIRC3, CENPW, RBMS1, ARF6, HLF, ARHGEF7, PTPN22, UBE2L3, SETD7, APOBEC3C, EEF2K, KATNIP, GLOD4, PHLDA2, CD70, FNBP1L, TACC1, REV3L, S100A10, CST3, BNIP3L, KDM5B, MFHAS1, MBP, SET, KMT2E, KXD1, PARP15, SDF2, TLK1, SRP54, MON2, SPTAN1, TMEM192, PDGFRB, ZMIZ1, B4GALT1, EIF3A, BECN1, SLC25A43, GPCPD1, JAML, HINT1, S100A6, ISG20, C18orf32, MTCH2, TENT5C, MAD2L1, SLAMF1, RUNX2, TTC39C, CD109, LGALS7B, MMP9, CDC42SE2, DUSP2, ANKRD13A, FAM241A, POLK, MOB1A, SAMSN1, MRPL37, IDH1, CD2, MARCHF2, RUNDC1, JOSD1, CLINT1, RC3H2, EIF5A2, ATG4A, TSPYL2, RAMAC, IFI27L1, ERO1A, SURF4, FAM193A, TMX4, MBNL2, CREM, PATJ, LYZ, CST7, IRAK3, TRNAU1AP, SLC4A7, CENPU, GK, WDFY1, TPM3, PUDP, TARDBP, PHIP, ITM2C, ARHGAP18, EPS15, HLA-DQA1, WDR44, IKZF2, DMD, PSMA6, CYSTM1, GNA15, TSEN54, ELOC, EPOR, PRMT9, RNF149, KRR1, ZNG1B, CSNK1G2, KIF1B, HTATIP2, SNRPA1, TRPC4AP, SYAP1, MAP4, DNAJC9, TNPO1, ZER1, KDSR, IFT80, DIPK2A, JPT1, NECTIN2, ZNF704, DNM1L, NUP98, TOR1AIP2, NOP58, ETS2, ELOVL5, SNTB2, NPTN, ENTPD1, HLA-DPB1, EZR, CEP152, OSBPL8, GOLT1B, SERTAD1, HLA-DRB5, RELB, ZNF778, ALDOA, LAPTM4A, TMEM245, ZNF267, RIOK3, TET3, CIITA, DSE, CPNE7, PRDM1, GUK1, TNFSF8, AGPAT4, TOX, EOLA1, DHFR, SLC20A2, CCDC28A, TNFRSF1B, PPP1CB, COQ4, CCNT2, ATAD2, FCER1G, CISD2, F2R, SEMA4A, SERF2, SH3BGRL, FYRD1, SLC35A5, RNF139, WIPI1, SMCO4, HELB, MARCHF8, CENPP, TESC, SPOCK2, CD84, DHDDS, ZC3H12D, COX5A, RTTN, UROS, RBBP8, HCCS, DNPH1, SUMO2, CXCR6, CCDC141, KAT2B, SPRR1B, CHN1, KRT14, ITCH, DBI, TSPAN13, CD9, GLUD1, MFAP2, BTAF1, SESTD1, FEN1, DNAJB12, NAA20, ANXA4, TRAPPC1, PRP4K, PRDM2, CHM, MYL12B, PAG1, CYB5A, DUSP10, C17orf58, ANKRD12, ATP5F1E, SRP14, GPBP1L1, KCTD9, BORCS5, CEP295, CYP51A1, SLC20A1, HBP1, CCDC126, AKAP11, KRT1, TMEM167A, PSORS1C1, PTP4A1, CHMP4B, ORAI2, GATAD2B, RGCC, ARCN1, TRPM4, URB1, GPATCH2L, PSMG3, RFTN1, SRD5A1, PRRC2C, RNF181, PEBP1, DALRD3, CDCA7, CTNNAL1, ANKRD28, ATP6V1F, MED13, S100A7, S100A4, BLOC1S6, TOM1, SERPINB5, PSTPIP1, SRPK1, ACBD5, ZNF596, GYG1, CDK17, OASL, ARHGAP6, KCTD20, GAPDH, CD226, GPAT4, RANBP2, COMTD1, EMC3, SIRT3, PIK3C3, RAB11FIP1, ZNF287, CSF3R, UGGT1, TK1, PCNA, CLTA, VIM, IL9R, IL4I1, IL1RN, HLA-DQA2, NFKBIZ, ZNF569, VAMP3, SIPA1L1, RBM28, CDK6, ETV7, ACTB, GSPT1, MYO1F, YPEL5, B4GALT5, TNFAIP3, UQCRHL, HERPUD1, CLIC3, ZNRF1, DUSP16, COX8A, CYB5R3, WASL, HMGB1, ZNF706, CSGALNACT2, PIN1, CIMAP1B, CBLB, SERPINB8, TBL1XR1, CCR8, SMG1, TEX30, HOPX, NTAN1, FOSL1, LOXL1, PAM16, CENPH, TMEM160, SPHK1, A1BG, FADS3, SOX4, PHLDB3, ARPC3, PTAR1, CORO7, CLIC4, RHOA, GNG2, IL2RB, KIFC1, IRF1, UNG, ROCK1, RNF125, CTSH, LRRFIP1, ADK, SLF1, RORA, SSNA1, CPVL, AP3S1, RRAGC, LRBA, ETV1, SMURF1, TXNDC15, RO60, AKIRIN2, LAT2, CTNNA1, MAP3K20, LAP3, EML4, TTPAL, KPNA2, CHAF1A, N4BP1, POLR3E, LMNA, TGFBR3, SERINC2, CLDND1, FOSL2, USP8, AHR, SHISA4, CASS4, NKTR, CFL1, HLA-DRB1, DGUOK, GZMA, MT1E, TERF1, PIGX, YWHAB, SMCHD1, BTG3, ATP1B1, UBR2, QTRT2, OSM, FHOD1, STAU1, NDUFB9, FAM184A, BRD2, DIAPH1, MYL12A, CDC37, FYCO1, P2RY8, PPIA, ARHGAP10, ZCRB1, RAMP1, PPP1R16B, ETV6, VAMP4, TUBB3, DAPP1, KDM6B, CD96, TMEM181, C2orf69, YWHAZ, WDR47, CIAO2B, SRGAP3, REEP3, SAMD9, WSB1, BAG1, FBXL20, LEPROTL1, CCL3, GABARAPL1, MT2A, NDUFA6, PRPF38B, MT1X, PCNP, ARPC1B, SNX6, HBA1, TNFRSF18, DEF8, SMC4, AP2S1, LRRFIP2, CYTH1, CDC27, SLC49A3, KIAA0232, NBAS, CRYBG1, KRTDAP

Column: jciinsight-11-203119-s239.xlsx-SupTable_25_DEG_clonalCD4postLN-Supplemental_Table_25
Genes (467): ALG12, CHST11, SPG7, EMP3, SH2B3, TRIB2, CPSF6, FLNA, AKR1A1, TRAPPC11, SIT1, XAF1, PCBP4, PLPP6, ZBTB7B, PREB, RPL34, ZNF557, BOD1, KDM5D, FAM120C, MSL1, NDUFB4, EEIG1, HHAT, RPS8, TM7SF3, TMSB10, LY6E, C8orf33, GLRX2, LRRC45, PIP4P2, CALM3, FKBP3, RPS4Y1, ANKRD11, NUP62, STIP1, RPS19, FTSJ1, MLKL, TNFRSF4, CCDC28B, MCL1, HGH1, UBE2Q2, ZNF337, ZNF672, TOMM7, LSM8, LIN7B, CHCHD1, L3HYPDH, RPS2, PUM2, ACAD10, ATP8B3, TRPT1, ZNF554, MIF4GD, SMARCA2, SGSM1, PDPK1, PPP1R3E, C12orf43, RNF34, SPSB3, PDE7A, RPL11, RPL18A, MLX, CMPK1, DOCK11, LEKR1, DLK2, SLC25A38, NME4, CTU2, SELPLG, RHNO1, ARPC5, REV3L, EIF4B, ZNF276, KCNA3, BTG2, FAHD2B, RAB33A, ZNF518A, S100A6, MTO1, RBM28, KLF2, CHST12, RARG, TIMM44, MAP4K1, ANXA6, EGLN1, JUNB, PI4K2B, RUSC1, B3GALT4, LIN37, MSRA, DDX3Y, KXD1, SIKE1, PRPF39, TEDC1, UBASH3A, FKBP1C, FBH1, NFYB, RAB27B, PPP3CA, NOSIP, DPH7, TRADD, EGR3, HIGD2A, BCKDHA, PDCD7, EFHC1, BRD3, ITPRIPL1, ROBO3, RNF220, VIM, TAPBP, PHF21A, CMTM3, CMPK2, PGM3, DIP2C, LPAR6, TRABD, CISH, PTPN18, MYL12A, GEMIN5, PRKAG1, CEP112, CHST7, FMNL1, GORASP1, HELB, RPS3, WAS, POGLUT1, ATG4D, PPP3CB, WBP2, MDFIC, NOC3L, RPL39, WASF2, KIF1C, GRK6, PMS2, FARSB, KLF6, PXN, TBCK, GNB2, MT-ND4L, TRIM62, RPS12, HOXB2, PAAF1, STT3B, EIF4G2, NAXE, XPA, TPM2, TMEM259, TNFSF14, L2HGDH, MVD, CD52, RPL32, RPL35A, PPDPF, PARP10, DUSP22, ITGA6, TOGARAM1, SMC4, VPS36, LNPK, ARRB2, PIGT, MGST3, HTATIP2, PRNP, TAF10, TGFB1, TLE4, HADHA, ZNRF1, CSNK1G2, SUN2, SHISA5, CD8B, CITED2, P3H1, NFKBID, KLHDC3, AQR, TMEM203, ZFP36, NEMP1, APBB1IP, BCL2L1, TRIM47, PDLIM2, LARS1, BBS2, PDXP, CCDC66, TXNIP, CSTF3, M6PR, MALT1, ATXN2L, MORC2, PRPF38A, HMGA1, SSBP4, RESF1, VIPR1, BRMS1, DALRD3, ZNF574, GBP3, PLA2G15, NINJ1, NENF, MZT2B, PTDSS1, BAP1, CCDC85B, TXNL4A, PAN3, PTPN6, KHDRBS1, YWHAH, TESPA1, ASB13, RFX5, TELO2, ISG20, MAP7D1, CARM1, PCNX1, LRRC14, EEF1A1, RSBN1, OR4D1, DTX3L, GATA3, TMEM129, SLC26A6, SEH1L, C11orf98, LIMK2, KIF9, SIAH2, PSMG1, MPRIP, TUBA1B, ZBED5, CCT3, AARS2, WDR77, TMEM14C, SFPQ, MALSU1, LDLRAP1, APOBEC3F, UBE2S, KNOP1, LAPTM5, IAH1, EWSR1, ZNF468, SF3A2, DHX33, RPS15, TPTEP2-CSNK1E, HLA-DRA, ZNF564, SUPT3H, RPL10, PPP1R18, CD63, AKT3, MED29, DDX23, EEF2, RGS19, TNF, FOS, CALHM2, TTF1, RBL2, HLA-DRB1, MYD88, CNIH4, ALS2CL, TUT7, CHCHD7, RRM2B, UTY, EFHD2, PNRC1, RPP25L, PRICKLE3, TRMT2A, ANK3, EFNA4, RMDN3, SMYD2, SET, GIMAP4, PTP4A2, C19orf12, ZYX, TMEM250, SPIN2B, ASXL1, SLF1, ENTR1, TNFRSF25, CUL9, PML, FAM228B, TMEM244, FAU, SH3BP2, ATAT1, C1GALT1, STUB1, FBXO44, RYBP, ANKLE2, REXO2, RPL19, SLC25A6, SDR42E2, CD40LG, TMC8, ECI1, RPS14, SPSB2, TRIM5, CD48, HLA-DRB5, ATP1A1, ARMH1, PI16, IRF5, ZNF880, KEAP1, PRR14, TRIM27, DCTN2, TMEM106B, TMEM43, PUM1, NDUFV3, RPL6, ZNF607, SRA1, PNKD, TNFSF10, SLC25A45, RPS27A, PLEKHG3, GLRX, CEP131, KIAA0040, ANKRD16, SSH3, OXLD1, CD99, DRC2, PGAP2, CCND2, CISD3, KIF21A, PIGC, HLTF, ETAA1, MANF, PPFIBP2, RPL8, ABCB10, DDIT4, GIT1, ERICH1, PRCP, BTLA, MAPKAPK5, NOS3, ZFYVE16, YPEL3, POLR3A, ANAPC13, FAM120AOS, TRAFD1, SEPTIN10, RADX, KRTCAP2, PATL1, GOLGA5, MYO1F, TIMM23B, FIP1L1, ERAP2, TUBA4A, ORAI1, C14orf119, CNN2, STING1, DAPK2, AMIGO2, CCDC61, SLC26A2, RPS6KA1, BAX, RYK, AKTIP, PPM1M, VPS37C, TNIP2, CASP8AP2, SSU72, HDDC3, ARL6IP4, RPS23, ALS2, NFATC2IP, H1-10, PRIM1, HLA-DQB1, TPRA1, ADORA2A, SNTA1, ARF6, RPLP0, PSIP1, ADGRE1, MAP3K1, JUN, ANXA2R, SVIL, MAP3K8, IFT57, COPS5, LGALS3, TIMP1, CEP72, RPLP2, CCDC92, FOSB

Column: jciinsight-11-203119-s239.xlsx-SupTable_26_pseudob_clonalcd4ln-Supplemental_Table_26
Genes (946): GBP1, CHMP7, HNRNPA3, PET100, KXD1, PPP1R2, MRPL3, TPM2, ERAP2, NMT1, MTRFR, C11orf98, SPRYD3, STX17, GLIPR2, PIGC, MRPL57, RPS15A, ITPRIPL1, LETM1, RAB27B, PPP1R3E, YIF1A, TMEM258, ECI1, SWT1, ITGB2, HLTF, WBP2, VIPR1, NSUN4, ARAP2, SSBP4, CCDC92, RPL5, NEFL, PEX39, PSIP1, AMIGO2, SAMM50, TUBA4A, ALKBH4, HMGA1, NFATC2IP, AFG3L2, RYK, SLC35B3, ATP7A, BBS2, RBM28, CISD3, RPL11, PGAM1, MYO1G, COPS3, NQO2, GIGYF1, GEMIN5, MAEA, TNFRSF10D, EEF2, TASOR, PAXX, TOR1A, MVD, SS18, MALSU1, ECE1, AARS1, NEMP1, SLC40A1, YWHAG, RPL8, FAM199X, RYBP, WIPF2, PDE7A, AQR, UBR1, RASSF3, ICMT, MARCKSL1, PMS2, HGH1, CTU2, LRRC14, ZNRF1, EPS15L1, COP1, BCL2L1, LRRFIP1, RPL7A, MALT1, SLC25A38, FIP1L1, PDLIM2, EGR3, BTLA, PRKAR1A, RAN, GATA3, ZMYM5, RESF1, CAPN10, SAP18, BCCIP, SMIM14, C19orf12, ISG20, MAP2K2, CD8B, GCFC2, SH3BGRL, RSL1D1, GNL3, PIP5K1C, NUP62, CIRBP, CPSF6, TBK1, CYC1, MRPL50, ZBED5, ZBED4, PRPF39, GORASP1, EPAS1, GRSF1, LARS1, LGALS3, HLA-DRB1, ALS2CL, DDX28, NBR1, ZNF655, AGA, DNAJC16, TSR3, ZC3H12A, HSPA4, ASXL1, FUS, BRMS1, HELB, CISH, ANXA6, TAF15, FCGRT, XAF1, NFKBID, DDX59, RPP25L, DTX3L, HLA-DRB5, HSCB, MTA3, ZNF557, PARK7, SEC24C, PEX6, PRADC1, AMPD3, MBLAC2, AP2M1, MTLN, RPSA, RUSC1, WDR77, CSTF3, NBPF1, RPS6, SEPTIN11, TNFRSF25, STRN3, RBM19, ASH1L, SNRNP40, MON2, NCOA2, SEC22B, ZNF91, AGPAT5, TMEM222, NAXE, ZNF211, SLC37A3, CTSZ, KIAA1191, UQCRQ, VPS36, CHCHD1, SIVA1, PIP4P2, ILRUN, TSC22D1, B3GALT4, AP1AR, TBXAS1, PPM1M, MPPE1, HERC5, ZFYVE16, ANK3, MARCHF5, DHX58, TNIP2, UBASH3A, ELP5, POGLUT1, SLC75A1, SPOUT1, P3H1, SIL1, PUM1, DOT1L, ZBTB24, CSF2, BAX, MICU3, HNRNPAB, C1GALT1, EEF1A1, WDR33, SPIN2B, CHST11, HTRA2, USP45, ZNF276, ISCU, KLHL2, SERBP1, HTATIP2, C14orf119, PPP3CA, ROBO3, UBR4, MAPK3, PNKD, MRM3, PDAP1, PCK2, DEK, COL18A1, RWDD3, RNF8, SRSF2, SUPT3H, YBEY, IRF1, MAGEH1, MSRA, CATSPERG, OR4D1, SRRM1, TIMM23B, RNF220, SSH3, IAH1, TMEM203, C8orf33, TNFSF14, IVD, CPEB4, INPP4B, CUL9, DDHD1, SPATA13, TM7SF3, LOXL1, IARS2, HMGCS1, COX4I1, BAZ1A, NIPAL3, ITGA1, FBH1, TNFSF8, TGFB1, SLC25A6, RNASET2, NUDCD2, ZNF862, HADHB, ACAD10, PUM2, METTL5, ABITRAM, RNF145, RIF1, HINFP, FAM120AOS, NELFA, MINK1, B3GALT6, SNAPC3, FAM228B, RPLP1, ZXDC, CYB561D1, RPL29, RARG, RPS13, FBXO31, TTC7A, MLKL, PRKD2, MPI, RPL13, ARMH1, PAPOLA, RPL30, EFHD2, PCNP, CSRP1, MOSPD3, TMEM187, STT3B, ITGA5, PAGR1, GPR171, EPM2AIP1, BTG2, C1RL, GOLPH3, ANXA2R, ARK2N, REV3L, SLC25A45, GOPC, SH3GLB2, SVIL, LIMD2, WASF2, SPATC1L, URI1, VDAC1, VARS1, TANK, CCT3, YBX1, MAP4K1, BAP1, ZC3H7A, MAN2C1, PUS1, PECAM1, RGL4, RBM3, KNOP1, ENTR1, TMEM43, CNOT9, ATIC, TUBA1B, FBXO44, STX12, TMEM129, PML, TTF1, IRAK4, APC, RPL14, LRRC8D, PRIM1, TM9SF3, ATAT1, TRPT1, RPS7, CHCHD7, KIF9, RPL22, KIN, RPL3, PCNX1, HSPA9, FTSJ3, ACTB, CSTB, EGLN1, CCDC66, PIGF, ZNF518A, SH3GL1, MAN2A1, TRMT2A, MPRIP, ATP1A1, SERP1, SHISA5, TMEM176A, SBNO2, KEAP1, SLC7A6OS, C1D, MMP24OS, FOXRED1, DPH7, LIMK2, TPP1, PPP3CB, FILIP1L, ADGRE1, KLHDC3, CCR10, PTPN18, XPA, ANAPC13, CD3E, EIF2B1, ARRDC1, CDC42, ZNF75A, MED16, KRTCAP2, DGAT1, KIAA0040, ITGA6, MIF4GD, ESS2, NOC3L, WDPCP, SF3A2, AGFG1, SLC17A5, NPM1, NFATC2, GPATCH11, HOXB2, EIF3A, THEMIS2, GBP3, IL2, BCL2L13, NME4, GALNS, ABCD2, TNFRSF10B, LNPK, SLF1, CD99L2, CCND2, MTO1, NUP155, MRPL53, MIEF1, HLA-E, BEX4, CHD8, SUGP2, AKTIP, ETS1, ZSCAN18, CCDC85B, PSMD13, RPL18, TECR, APBB1IP, EWSR1, GRK2, IPO13, PSMG1, CDC42SE1, SNF8, NCK1, FBXO28, SPG7, SH2B3, IFT38, LY75, UBAP1, TRNAU1AP, POC5, CCDC90B, RPA3, RBM48, SERF2, MANF, UBE2S, SNX2, MRPS14, TRMT13, TSLIG3B, MYD88, ANTXR2, TMEM147, RPL12, HMGCR, SPCS3, CEP131, IFI44, CLEC11A, RADX, MCL1, MGST3, MSL1, RPS27A, TLK1, AKAP8L, GNPDA2, SON, REPIN1, AKR1A1, RNF214, TCP11L1, TMEM141, RBM12, SH2D3A, OXR1, PPIP5K1, PDCD7, TRABD, PRCP, SLC39A9, MRPS9, RNF34, YWHAH, MORC2, AMPD2, RFPL2, PTP4A2, KCNA3, IFT57, LRIF1, REXO2, CHST12, CRTC2, EIF3E, ALKBH3, POLH, RPS16, PFDN6, NOSIP, PYURF, GPAT4, DAPK2, DNAJC8, MDFIC, ATRX, CSNK1G2, PGK1, AMFR, TUT7, UBE2Q2, NDUFA1, IFI6, REEP4, RPS23, RABIF, PAN3, DENR, TRAFD1, RPL4, UTP25, MUTYH, CHST7, SIKE1, RUNX2, TIMM44, TPGS2, MSL2, TPM1, DOCK11, TGS1, KIF2A, TRAPPC4, DENND1B, HSH2D, PRPF38A, ZNF428, STUB1, CASP8AP2, MBP, COX7A2L, MAP3K8, CD200R1, GOSR1, RPN2, UBL5, NAMPT, RPS6KA1, MYL6, NDUFAF3, ANP32E, TRIM65, WIPF1, MRPL24, ANKLE2, TCTN3, SLC25A5, SEH1L, SEC61G, DUSP22, TMEM250, OXLD1, NOP58, SH3BP2, NDUFV3, KIF21A, RGP1, CAV1, RHBDD2, PGAP2, ALMS1, MED28, TTC32, PDP1, AOC1, THAP5, ADAR, ASXL2, SENP5, TESPA1, UBA52, L3HYPDH, BCKDHA, MYO1F, SNRPF, FAF1, SMCR8, SIT1, KLF2, SEC24A, CUTA, ATP5IF1, TRAPPC11, PDPK1, RAC1, CCS, ATP5MG, RPS3A, C3orf38, ATP5ME, FXYD5, TRAPPC12, BOD1, CIC, AUP1, ZDHHC6, GOLGA5, CCDC93, ACP5, ATG4D, SLC35A2, SLC39A4, ZXDA, GRN, TMEM106B, ARHGAP9, HOMEZ, INO80, RSBN1, IRF5, TRPC1, PTRH1, DEXI, CHD9, TBC1D13, SLC26A2, TRIM47, ASCC2, ARHGAP5, DCTN2, RBL2, ENOSF1, THG1L, PHF8, NUP58, TRAPPC14, SEPTIN10, TMEM128, MAPKAPK5, SMC5, OLFM2, CCDC59, RPL15, WTAP, UQCRH, MXD4, CCT6A, HADHA, TMEM259, SNRPD2, CALM1, RPL36, COPS5, UQCRB, ILF2, SYNE3, RAPGEF1, PYGB, ANKRD26, ZSWIM7, IFT20, AP1M1, TFPT, NAA16, UBQLN1, LDLRAP1, CWC22, TRIM11, VGLL4, BOP1, TLNRD1, ZBTB7B, PRR14, LARP1, GID4, SMDT1, RMDN3, MED26, CSRNP1, EFNA4, LSM5, ZNF576, LRRC45, YWHAZ, TXNIP, NARS1, LETMD1, TTC3, GNB2, DALRD3, PRMT1, ENY2, EMC6, CNIH4, POLR1B, AKIP1, USP39, CS, HMBOX1, TAOK2, PDXP, FKBP3, ZNF652, HDDC3, ZFP36, RFK, ARMCX6, ISG20L2, MZT2B, PHC1, ELMO2, UBB, UNC93B1, CRELD2, MGAT4A, CYB5D2, SRP72, MSRB1, NDUFAF2, CENPV, FAHD2B, SLC38A1, TNFSF10, RASSF7, TRIB2, RPL10, SMYD2, PHLDA1, SNTB2, MED15, E2F4, TRIM27, AAGAB, PRKAG1, PXN, APBB1, C12orf75, BRAP, ANKRD16, TELO2, TAF10, SERPINB9, ZNF880, APOBEC3F, CDK6, AP2A1, RPRD2, TMEM69, SLC66A2, CD8A, ETHE1, FAM110A, SMG1, AARS2, HYCC2, YWHAB, RGS19, SLC39A6, TRIM5, PPP1CB, NR1H2, FHIP1B, SQLE, TRADD, EIF4B, SIAH2, TMA7, HLA-DQB1, RASGRP2, LMTK2, TNF, PHF21A, RPL35, PGM3, WDR75, IDH3G, TCP1, WNT10A, IRF2BP1, TOGARAM1, TANGO6, RPS6KA5, PCIF1, LAMP3, KCNQ1, RRM2B, CD83, NDUFB4, TSPAN18, RPL19, MYDGF, MTFR1L, ARHGAP15, GTF2H1, YJU2B, STK25, POLR3A, TXNL4A, MICU2, NHP2, LPAR6, ORAI1, TUBGCP2, TP53I11, DDX23, KDM5B, ARHGDIB, ZNF525, TBC1D7, UBE2V2, TPRA1, BCAP29, PYROXD1, SRA1, TMEM273, PREB, IKBKG, C12orf76, HSP90AB1, SPAG1, CRY2, EEIG1, TACC3, DESI1, MLX, SET, CD74, ABCB10, ERICH1, TBCK, ZNF574, THAP6, SSU72, COX15, NUFIP2, PLEKHG3, TMEM14C, CBX4, MX2, WDR18, LSM7, TLE4, EEF1B2, LTB, SRSF9, LASP1, ZNF540, BTN3A1, CHCHD2, SPNS3, DRC2, ATXN2L, TMEM59, CCNQ, ST8SIA1, PPP1R12A, EEF2K, TXNDC17, SLC41A1, CUEDC2, MTREX, ING2, ERCC4, GIGYF2, RCN2, ZNF821, TSC22D3, TXLNA, ARCN1, CCDC61, CAPZB, ZNF672, M6PR, AKT3, RHNO1, DHX33, PHPT1, GFUS, ZRSR2, PATL1, FTSJ1, C12orf43, CCDC28B, TALDO1, GANAB, SMC4, MAP3K1, TPI1, COQ9, METTL25B, CD63, NACA, PKM, TGIF2, CORO1A, TMBIM6, PRDX2, NKIRAS2, BRD3, SUN2, FARSB, MVB12A, TIMP1, ALG12, ANKRD11, MOGS, MFN1, TRMT6, TOMM20, LPGAT1, DCAF15, ATF1, RFX5, HNRNPR
